Paper: PMC4893227
Gene lists read by software from the paper's tables and supplementary files (Rummagene). Names were converted to human gene symbols, whatever the organism studied; row order is not kept.

Column: 13054_2016_1340_MOESM1_ESM.docx-0-Primer
Genes (12): IL1B, IRAK4, IRAK3, POLR2A, B2M, NLRP3, NLRP1, TLR4, CASP1, AIM2, PYCARD, TLR2

Column: 13054_2016_1340_MOESM6_ESM.docx-0-mRNA; 13054_2016_1340_MOESM3_ESM.docx-0-mRNA; 13054_2016_Article_1340.nxml--mRNA_RCN_SD
Caption: trend towards higher monocyte mRNA expression levels of TLR signaling pathways in the first 1**2**  Monocyte mRNA expression in 30-day survivors and nonsurvivors after sudden cardiac arrestTLR2TLR4IRAK3IRAK4NLRP1NLRP3AIM2PYCARDCASP1IL1B
Genes (10): NLRP1, IRAK4, AIM2, TLR4, TLR2, NLRP3, PYCARD, IL1B, CASP1, IRAK3
